Source: Rummagene, which extracts columns of genes from supplementary tables. Genes are given as human symbols even where the study used another organism, and not in the table's order.

Genes (6): C2 C6 C5 C7 C3 C4A
Column: tp201766x1.docx-0-Patient; tp201766x1.docx-1-Patient; tp201766a.nxml--Patient
Caption: Click here for additional data file

Paper: PMC5682606
